Paper: PMC8899165
Gene lists read by software from the paper's tables and supplementary files (Rummagene). Names were converted to human gene symbols, whatever the organism studied; row order is not kept.

Column: JCMM-26-1684-s004.docx-0-Gene
Caption: as fold change and calculated using the 2∆∆CT method by using specific primers (Table **S1**)  Table S1‐S2  Click here for additional data file
Genes (28): APC, AXIN2, CTNNB1, CYP4V2, DVL1, DVL2, ESR1, FN1, FOSL1, FZD8, HGF, JUN, LRP6, MMP1, PCNA, PDGFA, PDGFB, POU5F1, RPLP0, SMAD2, SMAD3, SMAD4, SMAD7, SOX17, SOX2, STAT6, TCF7, TGFBR2
